Paper: PMC9357191 (part 26 of 28)
Source: Rummagene, which extracts columns of genes from supplementary tables. Genes are given as human symbols even where the study used another organism, and not in the table's order.

Column: cir-22-0040_supplementary_tables_s1-s7_suppst1-7.xlsx-Supplementary_Table_S3-Unnamed_181
Caption: Click here for additional data file
Genes (466): WDR75, L1CAM, CSMD1, DCP1A, RAB25, DCLRE1A, C3, NAP1L1, SLC41A2, TOPBP1, KMO, BOLA3, MAGEH1, CERS6, EXO1, GPATCH2L, MVB12B, SF3B6, SRPK1, TMEM267, HINT3, PARL, FBXO9, CREG1, KIF22, SORL1, UCP3, ASF1B, HASPIN, BAAT, NR4A3, NSMAF, PLA2G15, CHD3, UPF3B, LEPROTL1, PREX1, SRL, RRM2, ATXN7L3, MEPE, PARP3, KARS1, ASPHD1, MGAT5, FAM135A, CNPY4, RDH12, ACBD5, PLCB3, LIPC, IL7R, EVC2, DNAAF9, TOM1, B4GALT4, SULT1A1, INCENP, TRIB1, SC5D, CRB3, SLC41A1, RPLP0, ESYT2, AICDA, MAPK6, CYBC1, TNFRSF9, HMGB3, YJU2, EMP3, ALDH1A3, IL10RA, SLC30A2, ZNF703, AIFM1, SIX2, DLL3, TSPAN32, BRF2, NFIL3, HAO2, REXO2, ARID3B, PPP1R3D, TMEM202, MYPOP, ROPN1L, LILRA1, PLTP, GSE1, BCAP31, TMEM208, TRIM37, CBR3, IKZF1, EIF3E, PANX1, FAM234B, NDUFA9, CCDC163, EEA1, MYO5B, RBMXL1, KIT, CLCN1, MBTD1, BCL11B, DGUOK, MKNK2, ABHD17A, ACTR6, CCNI, HEXIM2, CLCN4, SCO2, USP53, PFKP, ARID4B, PPP1R35, HJURP, GDNF, OAZ2, ZC3H15, BRSK1, ARIH1, RNASEH2B, TMEM50B, LGMN, SBSN, CISD1, CRABP2, RAD23A, VPS29, COQ8A, CNIH4, SPACA4, MIF4GD, NALF1, ACTL10, ABCG1, UBIAD1, GRIA3, UCHL5, TRIP13, CCR5, SLC6A2, BAX, RAB32, RBM22, SNAI3, IL1RAPL1, SLC30A1, SEMA7A, ARHGDIB, TNNC2, DNAJB2, TBKBP1, SOBP, ECEL1, DNAJB13, FHIT, LRRC1, DERL1, RFC5, RAB11A, SLPI, C2, MRPS21, SARAF, CCL4, NLRP3, MKRN1, HAND2, NAA10, TGFBR3, MRPL36, STX1B, IAH1, FANCL, NF2, G3BP2, GABBR1, SPEG, CD1B, PRKD2, UQCR10, MYDGF, ITGA5, PIGF, TAPBPL, ACO2, CEP43, CFI, SGCB, MTDH, STAT1, TMEM140, SLC25A20, PARD6G, ITM2B, PHGDH, H1-0, GMPS, PLEKHH3, DNAJC12, TNFRSF4, DLG3, CCR7, BCKDK, CLCA4, RBM8A, TSPAN33, DARS1, MAPK8IP2, NDUFS4, RNF34, YPEL3, ZNF148, CUZD1, ABCA2, ADAMDEC1, CAMK2G, HOXD4, THY1, SERPINA10, SERPINI1, GAB1, CHEK2, OTOP2, TBC1D31, BTAF1, STX6, CLIC2, PPFIBP2, TLNRD1, SELENOV, GNPDA1, PIGG, LONP1, PBX2, CMC2, GINS2, MAFG, INPP4B, NOL8, SLC19A1, GEMIN4, PPHLN1, WDR19, TRIOBP, TWSG1, SEH1L, SMAD4, APH1B, MAPK11, CYLC2, POLR1D, LMX1B, PTGER4, PLD4, MARCKS, WRAP53, IFNGR1, YIPF3, CHCHD10, NOP58, RAB29, CDKN2B, HEXIM1, ERO1A, HLA-C, TRIM21, LSM7, ITM2C, AMY2A, GCH1, P3H3, RPL35, CCR2, TBC1D16, SNRK, DHH, RHOC, TANC2, MYO7A, RASA1, AIM2, MTCL2, GNGT2, PTP4A2, TENT5C, GMPR2, DUSP18, CILP, RBM38, CNPPD1, TBC1D10A, MICAL1, UPP1, MOGAT2, MFN1, UBALD1, ARFGAP2, RPP40, TUBA1B, MIPEP, NMU, PLK4, TUT4, MTERF3, TMT1A, KRT34, ZFP28, GALC, CXXC5, IL5RA, SIRAL1, STRBP, RHBDL1, ANKRD34A, DCAF7, NELFE, ZFYVE16, ZNF225, MFSD12, NKX3-1, IDH3A, SMAD9, WNT7B, HLA-A, SELENOK, NPNT, BYSL, CDCA5, ANAPC16, ORAI3, HSD17B8, DTX4, TXN, SPRY1, RANBP1, CCRL2, ZFX, LAMTOR5, UQCRC1, EPHA7, UNC119, KCNH1, OSBPL7, CREBBP, RANGRF, PAQR8, PCBP3, SERINC4, ADGRB2, RABGGTA, SPATS2, NTMT1, RAP1A, SLC29A1, GABPA, H1-4, IPO13, TSPYL1, RFC3, SERPINB6, DLL1, ENPP5, GZMB, TGFBI, DNM3, NAA30, DTD2, AJUBA, HRH4, NAA38, OR6M1, VPS25, ASAP1, LTA, KIF23, CXCR4, TSC22D1, AKAP1, DENND4A, DUSP16, CHCHD7, GABPB2, TNFSF9, AGA, CROT, TEX22, FAM177A1, MOV10, PDK1, TLN1, LYPLA2, GDAP1, HEPACAM2, TWF1, PIAS4, NASP, GCOM1, BCL7B, SLC9A1, BRIP1, ARHGEF11, EFCAB6, CFLAR, RGS16, ARID1A, SLC35B3, GALNT9, FARSB, ESYT1, DCHS2, SAE1, IDE, GRID2, ANXA13, TUT1, NSG2, C1GALT1, VIM, SLC38A4, RAB14, RPS16, TRIM39, KDM1B, ARB2A, C1orf56, ABLIM2, LAIR2, MIS18A, HEXA, GSTT2, XPO6, TMEM80, CCDC90B, PTCH2, LFNG, RP2, CRY1, SLC35D1, UBAP1, LSM2, CENPB, FAM174B, FER, NQO1, ST8SIA1, DNAJB4, OAS2, FAS, HIF1AN, EIF2B4, EIF3L, NOSIP, RANBP3, NTSR1, RPL36, MYO1F, HKDC1, TTC39B, PIM2

Column: cir-22-0040_supplementary_tables_s1-s7_suppst1-7.xlsx-Supplementary_Table_S3-Unnamed_182
Caption: Click here for additional data file
Genes (464): PPRC1, RNF144A, WRAP73, NEK6, ARFGAP3, OXT, KCTD7, RBCK1, ECHS1, HYCC1, EIF3B, FBLN1, GIMAP7, PLIN4, PAIP1, USP22, RPS3A, ETV1, C11orf16, IFITM10, SAXO6, PLEKHA2, FLT4, MPPED1, GDPD5, CLPB, TTC39C, TMC6, CD180, LETM1, RER1, ANPEP, ATL1, ZNF658, EIF2AK4, TMEM144, SLFN12L, B3GALT1, ZNF274, PIMREG, ARHGEF9, COQ6, SLC2A10, SMDT1, RPL11, GPR19, CCNY, FARSB, PSAT1, MYPN, RASL11A, C1QBP, TRPM1, TSPAN6, ZBTB2, GFRA1, TMCO1, WDR45, C1orf53, ZZZ3, MARVELD2, EGR1, VKORC1L1, TNKS2, ZNF329, NXT1, HLA-DQA1, PPM1F, ELMO1, TCF7L1, TRPM5, ADAT2, KCNJ10, ATP5MC1, CHIT1, SLA, ARMCX2, IRF8, GFPT2, MRPL4, KCNN3, NRP2, NOTUM, SCARB2, OTUD1, GALNT11, WDR82, FERD3L, GJA4, PLEKHA8, ZPR1, BLMH, OVOL1, ANKRD46, XK, PARP12, HNRNPA1, STAT1, PTPRS, ECPAS, SLC25A51, CCT5, CD3D, HJURP, ZNF566, DCTPP1, PTGIR, CHAF1B, SHF, ZSCAN2, CHD9, TAF4B, TOGARAM1, GPANK1, TOMM34, LIN54, HIC2, BCL3, TMEM176A, AOAH, CLRN3, GPR84, PREP, ISX, DDX1, PTPRJ, ANKRD50, ZNF394, SNIP1, BTNL9, ELF2, MAP3K20, CDHR1, TBCB, ZNRF1, PCGF5, PSMD13, CRLF3, DIAPH3, GUSB, SOCS2, LY6D, GIPC3, CARHSP1, SOS2, DPY19L3, IGHMBP2, DYDC1, CCNG1, AGPAT4, PDE4B, THPO, GCAT, GNS, LGALS4, LURAP1, SOCS1, UNC119, NOL10, SMOX, NCOA3, RANBP9, ABCC5, MX1, SHANK3, TRA2B, POLE3, ADAM19, TAFA3, PHETA1, CCDC88A, CDC42EP4, MYRF, NFAT5, FAH, ACACA, HMMR, GZMA, RAF1, DPH5, SMAD4, HADH, CADPS, HSPA13, FNDC11, PSMB7, IL10RA, UPF3A, EPHA4, GPR18, JKAMP, USP1, ACSL1, USP3, SAV1, RPL32, ZNF229, TNFRSF19, FOXA3, TYRO3, UBA6, TPX2, NIFK, GALNT4, TMBIM6, CYP51A1, MATK, CD9, HIVEP1, MRPL41, TOP2A, EXOC3, ADAM12, HPS3, STMN1, RPL3, IFI44L, FREM2, GGH, GEMIN2, CD247, ACP3, CYP2S1, ZNF318, HGF, ZWILCH, ATP8A1, TAS2R5, KLHDC10, TMEM86B, USP16, TLE5, PRCP, FAF1, DBI, ODC1, CORO1C, TSPYL4, PITPNM2, CCL8, SAXO2, MUSTN1, MED15, PRICKLE2, TUBB6, HNF1B, SMOC1, FRMD8, ARHGAP19, CFAP97, GASK1B, TIMP4, MYO9B, PIP4P2, CUL3, MTRES1, PTCH2, TBC1D31, DEUP1, LCOR, ING1, AGTRAP, SLC12A5, MOCS3, DUSP6, KPNA2, TESK1, SMAP2, PAQR7, LGMN, GTF2IRD2, MCM6, TRPC4AP, CNPY2, TXK, CSAD, RAP1GAP2, RHAG, FRMD6, TMPO, ELOC, DUOX1, TMCC2, GRAMD1C, MAP3K5, RABGGTB, GINS2, C8orf33, GARIN1B, FAN1, AP3M2, SOD2, HERPUD1, SNAP29, PTPN1, S100A4, ANKRD10, FPR2, IP6K2, SLAMF7, AMD1, EXOSC5, DUSP16, AP1G2, CHCHD5, SPTAN1, EVI5L, SLC4A3, PRNP, DIP2B, CACYBP, TMEM223, TTC4, PCIF1, CTSW, UBE2W, ACAA2, PFKM, CFL2, SCAMP2, ZNF133, BAK1, MPV17, ALDH7A1, CPED1, RASL11B, BRI3BP, SMYD2, FBXO33, FRMD3, STK25, SLC34A3, DXO, SCYL3, TRAF4, XPC, QPRT, N4BP1, MNS1, S100A1, IL4R, USP8, PEPD, MBD2, SLC66A3, SLC25A13, PBK, MCM7, SFXN4, RNASEH1, NDST1, DAPL1, RIPK3, YJU2, STAP1, TUT4, SNAI2, MYRFL, CMC2, M6PR, SERPINA1, NEK2, PECAM1, PACRGL, OR6C3, MGAT1, ZNF721, LGALS3, RALB, GIT1, SNU13, ZC3H12D, KCNJ11, SORBS1, ABLIM3, PEX11A, PRKCB, AGPAT2, MIP, PLSCR1, CRIP1, GPX7, PPP2R2A, FBXL5, HSP90AB1, RABAC1, EYA4, UBQLN4, NCOA5, NINJ1, RCN2, ZMYND11, FRMPD4, PAQR3, CIZ1, SLX9, TNFRSF25, ATP6V0E2, CKB, CDKL1, SRGAP3, LAMTOR5, PTGER4, TSPAN9, RAB8B, NAV1, ACSS1, SLC16A2, ARIH2, ARL1, OARD1, TRIM5, MTFR1, SMARCA2, TRIP13, GADD45G, OTUB1, ADAM18, SYT11, FRAT1, KCTD12, TRIB3, ALG11, NFKB2, HAO1, SRI, SPSB1, BRIX1, TMX4, EXOC5, SOBP, PAPOLG, ZNF565, EED, RPS27, SPTY2D1, ALDH2, GLB1, KCNH1, CDC27, MMRN2, BACH2, KCNAB2, TMEFF1, FOS, PIWIL4, MEGF9, TUBB, PPP2R3B, HSPA9, AMPD3, STEAP4, MESD, ABHD5, PPP2R5A, MIF, NTAN1, CDK1, PRXL2A, HTR2A, HMGXB3, TNS1, CDC20, HLA-DRB1

Column: cir-22-0040_supplementary_tables_s1-s7_suppst1-7.xlsx-Supplementary_Table_S3-Unnamed_183
Caption: Click here for additional data file
Genes (459): UBE2N, TPRN, FAM151A, POLR2J2, RNF11, APOBEC3A, CDCA8, BACE1, TCP11L2, MYO1C, PIP4P1, UPP1, ADGRL2, LRRC19, SORD, TBCK, MEIOB, IFRD1, ANKRD40, CCL5, TCF7L2, RPL9, TCTN1, GPR160, VARS1, PIP4K2A, PPFIBP2, VPS33B, TMC6, LOXL4, TELO2, CD160, PTGS2, ZNF217, LRRC61, KDM4C, ITK, FAM181B, STK26, CYC1, SNX5, SKI, FAM13B, ALG10B, PDAP1, PSMD13, COTL1, LMF2, PSMB3, SPCS3, STAT4, IL4I1, NDRG1, CLDN1, TIPE1, TSHZ3, XKRX, PSPC1, POGLUT2, ARL4A, PCM1, KISS1R, PIF1, BHLHE22, MFGE8, TCF4, CH25H, NUDT19, GDAP1, KCNK1, EEF1G, PYGB, HS1BP3, SLC71A2, PALM2AKAP2, BUB1, TFRC, CYP2E1, DDIT4, XDH, HAUS1, SEC22C, PTPN22, FBRS, ZMAT5, PKM, TMEFF1, MCEMP1, UBAC1, MYL4, PLEKHJ1, RAB27A, TPP1, EYA2, SEC31A, SLC44A2, SPATA6, GCG, RBM4B, MED29, RPL24, ARPC1B, PDK1, FAM114A2, PDCL, NCAPD3, TSKS, NDST1, LYPD6B, OR13C4, CDO1, CDHR2, LANCL2, SRF, GNG3, EBNA1BP2, MTF2, AKT3, TSGA10, PITPNC1, BMI1, PRL, OR56B4, HSD17B11, PSEN1, LGMN, PDXK, IFT140, NUDT14, ZCCHC2, BPGM, BRD2, S1PR3, FGF13, GABRA4, APLP2, SKIL, DIAPH2, FAM217A, GEMIN2, PADI2, ARMC10, CLIC4, GPR18, CAB39, PON2, SLC38A6, ZFAND4, SENP3, KIF13B, TRAM2, EARS2, CDC25C, LRR1, CLSTN1, SPTY2D1, NECTIN1, CPD, GBP4, AFF1, PLXDC2, SHOX2, ABCB1, CTSC, MYLIP, VPS13C, TNRC6B, FCER1G, MORN3, MYBL1, CXCL16, GGT1, NAA50, MBNL3, PRKN, TUBA1B, PGRMC1, GALNT14, TMEM37, CALU, TLE4, USP6NL, DLG3, PSMG1, TRIM25, SLC25A27, CYB5R1, CSK, GBP6, IRF7, WDR64, MCM4, PWP1, EGR2, S1PR1, NIPBL, PSD, H2BC13, RTP4, ORC6, SURF6, DHDH, LAMP1, PRF1, NDUFA2, ACOXL, IPO4, MREG, SLC29A1, SELENOT, OPN1LW, RAB4A, KLHL27, RAMP1, AK1, GRAMD1C, ITPA, ODC1, LTBP1, TNFRSF9, GIMAP8, QKI, SMCHD1, ABCG1, BCL2L2, CLEC10A, SF3B5, TIMM17B, PHF6, POU6F1, ARRDC4, NXF1, MAP3K9, SRPK2, SYNRG, DBT, GBP7, MCOLN2, PER1, GRAMD2B, ZW10, GPR45, GFI1, GZF1, FERMT3, TAF1B, SC5D, NAA20, CNIH2, RASAL2, RNF38, KL, ITGB3, EAF1, CSMD2, TIPARP, NT5C3B, YPEL2, KMT5B, MTCH1, ABHD2, NUCKS1, APBA3, FBXO5, SORBS1, MAL, RABGGTA, TRIM63, GALNT2, CHST12, GMDS, IL12RB1, ANXA2, IRF5, EMB, CCNB2, GFRA1, ADAM30, PAG1, NOC3L, TNFSF14, AGPAT5, LRRC31, PPP6R2, SMAD3, PRKCQ, STX7, TMEM51, LMO1, TLR6, CEP97, BRD4, BSDC1, PPM1L, OGFOD2, CDC42SE2, FAHD2A, UST, NUCLEOLIN, SNRPF, TIMM21, HIBCH, FOXJ2, ACOT8, AHSG, PDE4B, APBB2, XRCC5, NDUFB5, COA5, FDFT1, CCL2, TOR2A, MMD, BLOC1S1, GLS, RASGRP3, ALKBH4, ELF5, RAPGEF5, TOMM70, NABP2, EEFSEC, HK3, RAD51, ENC1, PSRC1, NIN, CA5B, FEZ2, ARL2BP, MBD2, ZNF740, ACTG1, GPR6, NFKBIE, GMNN, EFR3B, TEX35, PSMD4, ATXN7L1, TRMT61A, KDM7A, AMPD3, STK38L, NME1, DCTN6, SEC61G, BBS12, ZC3H15, FKBP11, GAMT, PALM3, LGR6, GTSE1, PPIC, OVGP1, TBPL1, SLC2A6, CSNK2A2, LUC7L3, LY6H, AP4S1, ATPSCKMT, SPTLC1, BUB3, TICAM1, BTF3, SERPINE2, ETV5, TSEN2, CRB3, CD68, THBS4, REX1BD, LPAR6, HDAC3, TTC14, PVR, MRPL23, GPR19, MCM5, CCNH, NOVA1, RHD, PDCD6IP, SH3GL3, SMCO4, PLSCR3, COXFA4L3, CCR2, QRICH1, SIN3B, TPT1, FRYL, ESD, EI24, SERPINF2, CCL1, IL18, IL10RB, CD3D, CD80, MIGA2, BAG4, SERTAD3, MYO9B, SMPDL3B, PPM1B, SNRNP25, PPP1R15A, DFFA, DEPDC1, AMBP, ELAVL4, AP4B1, PRXL2B, NTRK3, GABRR2, CALHM6, ADAR, PKN3, ACYP1, TIMELESS, JMJD6, GCLC, IER5, ZNF496, TWIST1, CELA1, MRPS21, TCHH, MRPS12, B4GALT1, CMTM5, EEF1E1, ESPL1, TNFRSF10B, AKAP12, ODR4, SARNP, MPST, DHFR, DPY30, ADAM19, KRT33A, SMARCD2, GUCY1B1, CDT1, AEN, TMEM121, LRP1, CCAR2, RNF103, POLDIP2, PDLIM1, PECAM1, EMSY, SMC3

Column: cir-22-0040_supplementary_tables_s1-s7_suppst1-7.xlsx-Supplementary_Table_S3-Unnamed_184
Caption: Click here for additional data file
Genes (454): GPR183, ARPP19, FAM20C, GJB1, BCL9, GNA15, FBXO30, TUBB2A, ODC1, RNF170, ZPR1, PSMG2, TMEM216, NFE2, FZD1, MLLT3, NEDD4, ESCO2, HSPA12A, DIRAS1, TEX15, APOBEC3G, CEP72, NUDT19, MRPS6, DNAJC9, FTL, OR4F15, TTLL1, ZNF420, TSLIG3B, PPL, IFT80, HTATSF1, SULF2, SLC29A2, APOBEC3B, NR1H2, RELL1, KLF2, SFRP1, MRPS24, GPN3, NDUFS8, JUND, LIN28A, PRKCG, TSPOAP1, PHOX2B, GTF2E2, KREMEN1, TRIM41, ZBTB7A, TM7SF3, WASHC3, PARP1, GJB3, MAPKAPK3, ACKR3, CSTF2, ABCD2, PNPLA4, DUSP2, KCNJ2, RGS19, IRF9, SPRED2, MAS1, HCN1, AKT1, DDX60, CLSPN, YPEL3, DCP1B, CDCA2, INO80E, TTC19, UPB1, FXR2, PALLD, CDK2, PUS3, PTTG1, PLXNB2, FGD6, IL7R, SELENOM, EDC4, AACS, TM9SF2, TELO2, KLHDC2, LCP2, MTPN, CNIH4, MINK1, SYTL3, COLGALT1, TFF3, LMNB1, CNST, PLD1, TRMT11, DND1, DPYD, PDE7A, CHST11, WDR97, ETS2, DCUN1D1, SUPT20H, KCNQ5, CD83, RABIF, GABARAP, ZBTB20, POMP, VANGL1, GTF2B, CDC45, CXCR6, SEMA5B, MEGF10, SCML4, TMEM171, DRC1, TUBA1A, WDR83OS, SMCHD1, GPNMB, SEMA4A, NR2F1, C1orf167, SEZ6L, NDUFS5, CD46, HSP90AA1, IFT38, PPIH, ZFP36L1, GLRX5, NKAIN1, PIGW, DYRK1A, DNAJC16, SLC25A12, KPTN, DHRS7B, EHD4, GPR85, TRIP10, RGCC, ZFC3H1, TRA2A, PLSCR3, S1PR1, SREBF1, ATP8A1, ZNF239, RFC5, USF2, AKAP5, ZNF100, VPS25, BCAT1, AUH, H4C1, RHO, NDRG4, MFHAS1, MARCO, HPGDS, TRAIP, SFN, TGFB3, SRSF9, TUBGCP5, TMIGD1, CTDNEP1, DENND4C, HIVEP2, TCF25, REEP4, APC, RIPK1, MB21D2, EPN2, POLD2, RBFOX2, PAQR7, C5orf34, NDUFB5, TFDP2, HS3ST3B1, SLC7A11, N4BP1, PRIM2, IL27RA, DACT2, CAST, XPOT, FCER1A, EGLN3, PTGR3, PRKCB, GTF3C4, LGI1, PLAGL2, NOD1, TMED5, COXFA4, MSL2, PIEZO2, KIF4A, S100A8, SPACA1, EXO1, DENND2B, PIGF, MOXD1, IFNGR1, DZIP1, MYLIP, PROS1, ADAM12, HP, PLAUR, LCK, IMP4, ACVR2A, DNMT1, MANSC1, SPRYD3, NQO2, HTR6, APLP2, ECH1, DDIT4, AHRR, TNNC2, CCDC117, SLC25A35, ACOX2, FAM174B, TMEM182, NCBP1, MTHFD2, CACNG4, CFB, FASLG, FKBP4, LMO2, PLEKHF2, TOX4, DAZAP2, PSTPIP1, IKBKE, DGKZ, TTC7B, BET1, TXNL4A, SMYD1, FAM171A1, CDC37L1, TIMP1, ARHGAP5, DENND4A, IKZF3, PCNX4, LRP8, MAGEE1, NIPSNAP3B, SH3TC1, CRYL1, EXOSC9, TCF4, SLC12A7, PAFAH1B2, MCM6, CCSER2, MRPS2, TTLL12, CCDC175, SNX18, DUSP1, PPCDC, FYN, PUS10, ESPL1, ANTKMT, MRPS21, FAM227B, TCF19, OPN3, AIDA, IGF2R, NUDT7, AKT1S1, DCK, ACOT9, TDRP, RET, RHOD, IBTK, MYDGF, NASP, MGST2, AHSA1, NDUFS4, CFAP100, RPA2, ARSB, TNKS, C9orf40, ARL6IP5, TULP4, UBE2G1, PARP2, ITFG2, MEIS2, GLO1, ZNHIT2, HMG20A, IPCEF1, VAMP3, DIP2A, ZFP36, HSPA1A, KAT2B, P2RX4, HSD17B10, PSMC5, SEC11C, NSMCE4A, PGP, EMCN, HEMK1, RNF187, RNF113A, DHFR, SYVN1, PLOD1, PIGL, MOB2, MANF, PRICKLE1, SF3A1, SPEF1, DYRK3, MUS81, DR1, CTSC, TDRD7, SOX1, MINDY2, RPRD1A, PLK4, TPRA1, TRAPPC13, PRKACB, ERMP1, ABCE1, CELA2A, STARD8, SLC4A7, VIM, TENM1, GGA2, TGDS, DTD2, VKORC1, PROX2, MIIP, RAMP1, IL22, UBXN8, PSMD10, PLD4, P3H3, ORC6, PPARD, SLC2A1, HIPK3, KCTD15, BCO1, RASGRP1, POLR1E, SERPINE1, CTDSP2, TNFSF9, MRPL17, PCP4, RAB8B, GPR12, SLC25A43, DDX19A, ST8SIA4, NEIL1, LRRC8C, EIPR1, ELK4, ZNF587, COLGALT2, ZNF14, TCEAL1, CLOCK, FAM151A, ATP5MC2, FPR1, ARHGAP31, TOMM34, RBM14, CREG1, UIMC1, MYOF, PIF1, TIPE1, FUCA1, DYNC2LI1, RREB1, ANTXR2, PKD1, HDAC11, STMP1, AP1S2, CGA, ATP5IF1, DYM, OC90, TRIB1, EEF1B2, TMEM47, AQP6, TFE3, ALDH4A1, IL10, ADAT3, AATF, EHD3, USP2, PDIA5, ITGA6, SOX4, TMEM267, RPL10, NOTCH1, NT5E, UBL3, NAT8, GAB1, DPP9, ARRDC2, CLDN6, FAM43A

Column: cir-22-0040_supplementary_tables_s1-s7_suppst1-7.xlsx-Supplementary_Table_S3-Unnamed_185
Caption: Click here for additional data file
Genes (463): CPXM2, UBE2N, HAO1, RAP2B, FBXO33, DEGS1, NUAK2, PEX1, SNAP29, BANP, OTUD1, RBBP9, GNG2, HOOK3, APPBP2, CYBC1, TYROBP, EPAS1, TMEM168, LONP1, SMOX, MCRIP2, EIF4EBP2, DLGAP2, HPS1, SGSM3, TMEM41B, PSMC2, FCER2, MRGPRX2, LDLR, MBD2, AKR1B1, NUBPL, TTR, HMMR, COX7A2L, UQCRH, ATG7, GMPR2, UROS, UGDH, TRANK1, TEX44, SMIM8, CCL22, USP20, BTN3A1, ANTKMT, FES, MSANTD3, PHKA1, DPCD, FAM78A, NOL4L, HMG20A, NBN, NDUFA6, SIDT1, TLR3, ULK2, DAP, PLCB2, PTGR1, IKZF1, NRN1, TANGO2, COPS6, PHYHD1, ANKRD11, ATG12, RAB9B, CCR5, PLA2G10, MRTFB, DENND4A, ALDH1A2, FOXO1, MT1E, RPL7, ARHGEF10, KIF5B, NDUFS2, ATP5MK, DHRS1, DHX30, B4GALT4, COX15, FOXO4, C8orf33, KRTAP8-1, PSMC3, RMDN3, IRF4, NFIX, LY96, RAB35, CEP70, TADA2A, NDST1, AGFG1, CITED2, GPR132, ST3GAL1, ROR1, PATL1, BBX, ABCG2, SCN3A, FNBP4, FBXO6, PCGF2, IFIT2, PTCH1, RUBCN, PCP4, SLC3A2, BANF1, LRP10, CPSF2, IL4R, ABCB1, SLC18A1, PAQR3, CIC, TTC33, LDB3, RBMX, FTH1, POLR3K, AAMP, TMC6, KLRC1, XRN1, S100A6, TRAK1, SLC25A5, APTX, AARD, METTL8, SPIC, ANP32A, PSPH, SF3B3, NID1, OTULIN, TIMM8A, PTRH1, AKR1B15, RUBCNL, FAM229B, PNPLA4, SLC25A2, CLRN3, LIX1L, GCSAM, TRAF3IP2, RAB12, KLRK1, MICALL2, RAP1A, FOXC2, ANKRD37, UGT2B11, MCOLN2, GAB3, KITLG, SLC16A5, PPIF, CCDC40, TUFM, TENT5C, BRI3, DYRK4, TNFSF9, CCL13, AMIGO2, FGL2, GPBP1, JADE2, PACS2, MTRF1L, UBE4B, SGPP1, SDHD, ANGPT1, FAM133B, FCGRT, RNF103, NUDCD1, PLD3, H2AC6, UBTD1, SYCE2, LCK, CTNNB1, DTYMK, BTK, PSMD12, LIFR, RPS7, HSDL1, SNX9, NEMP1, HBA2, MACO1, HLA-DOA, TNFRSF9, BCL6, MOGS, LIG3, RETREG3, CD2AP, TEX11, RNF166, SLC38A3, MMP12, CARD10, CCR6, RARS2, ZCWPW1, TRIM37, TMEM140, BLK, MDM2, NANOS1, PHLPP1, TSLIG3A, SAMD4A, STARD10, EPB41L2, ZBED5, CD38, SLC35E2B, PRC1, KDSR, LNPK, PTPN14, ST6GAL1, TSN, EYA1, PRKAG1, TPSB2, SIRT4, OGFRL1, SLC11A2, FAM47A, LSM14A, RAPSN, OR1Q1, ITSN1, TRIP13, PRDM8, PM20D1, MMP9, DCLRE1C, ZBTB35, PTPRC, CST7, LRRC40, UHRF2, CHIC2, SPOCK2, SLC7A5, CHEK1, NFE2, SYK, ICAM5, SPATA13, DNMT1, BOK, HSPH1, RUVBL2, RNF41, TOX, HSD17B7, VARS1, FILIP1L, IGF2R, SLC66A2, LSM7, DIPK1C, TXNL4B, APOL6, SYT6, CD5, GPN3, DUSP8, TMX4, KDR, C19orf44, LAMP1, CAMSAP2, C9orf152, ZC2HC1A, OR2A25, YEATS4, PON3, MEF2D, SLC4A7, PIMREG, AHCTF1, DRC3, INSIG1, MCTS1, EFNA2, TBC1D14, SMARCA5, IRGM, UBE2D2, BIN2, BTD, DENND2D, LMO2, NAIP, SYTL2, GLE1, GLYATL1, ISYNA1, AKAP8, MARVELD1, CNPY3, CHRNA9, SELE, MCM7, MTHFD2, SLC14A1, CELSR1, PLEKHA8, CNDP2, C19orf73, STXBP4, ABCA2, PSMB7, RIPPLY1, ALDH1A3, DHX15, CSTB, HRH2, DNAJC6, CYP1A2, SH3GL2, CRIP2, PDZRN3, TMF1, TMX1, WFIKKN2, C5AR1, EMC8, AQP3, NDC80, SORL1, TMEM17, ERCC1, GALNT3, USE1, TOP2A, CSNK1E, VTN, LXN, HCLS1, APC2, MRPL24, IFT27, XYLB, CDCA3, TH, ZFP36L2, GNA13, UBN1, KLRC3, STYK1, EDNRA, PLCG2, FZD7, TNIP1, FBXO17, OTUD6B, RBM22, RNF167, SUPT20H, EIF4H, OR6B1, MDN1, RARS1, ARX, CUL2, INTS9, TPK1, PRMT2, TPCN1, SCAMP3, ANKRD6, SFTPC, ZFP36L1, EIF3I, PRSS41, IRF8, MARS2, CCN6, DRC1, TFEC, CHIT1, DDI2, LDAF1, SRGAP3, TIMM44, SLC22A11, SCCPDH, GBP7, KMO, TP53TG5, CTSK, RTN4RL1, LGALS1, SUSD3, CCL4, ABT1, HGSNAT, POLR1G, ARRDC4, HEY2, ZNF653, STAM2, HAL, DCK, MRPS31, GNAO1, PLCD1, NFATC2IP, BCL2L11, RGS4, HERPUD2, BACH1, MFHAS1, PTGER2, ADCY8, TSPAN12, CKAP5, MLXIPL, NUFIP1, ASB4, EBF1, FYB1, SEMA4D, IMMP1L, GRAMD2B, PANK4, DCUN1D2, PRKAR2A, JAK3, DYNLT1, KCTD21, TARBP2, CD28, SWSAP1, MTFR2, ZNF106, SLC7A14, PEX12, POLD3, BCR, GRAP2

Column: cir-22-0040_supplementary_tables_s1-s7_suppst1-7.xlsx-Supplementary_Table_S3-Unnamed_186
Caption: Click here for additional data file
Genes (454): IFT38, ANKRD49, FAM167A, TM2D1, CHCHD10, EHBP1L1, CCND2, PES1, SVIL, MAP4K3, GTF2H4, SRSF2, URM1, UAP1, ERMN, PPP4R3B, EIF3L, ZNF180, POMT1, EN1, FGF22, TNFRSF21, ZBTB17, RPS6KA4, KIZ, WDTC1, ARHGAP5, ALDH1B1, NR3C2, RNF31, MAD2L1, TINF2, VPS26A, ACOT4, MYCBP, KCNJ9, USB1, MAGIX, HR, FOSL2, R3HDM1, CD34, COL5A3, GRPEL2, RPF2, CDADC1, SLFN13, LEPROTL1, PSD3, COPS3, SSNA1, PDK4, LGALS1, TUBB3, DDC, FKBP5, KRT12, IFITM3, UBAC2, ABCE1, ZNF512B, H2AC25, CLCN6, SOBP, DEUP1, SPTBN2, HSD17B7, GMPPA, CKLF, TMEM245, UTP20, ZNF415, MYOM2, SLC2A5, FBXO4, DHCR7, DACH1, SKIL, CTPS1, UVSSA, EXOSC8, VRK1, LZTS2, RPS7, MTX1, ZFYVE16, FCER2, ADAM19, CNN3, KIF1B, SNRPD3, ZFP36L1, NRP2, EID2B, CD2AP, TRIM35, CTNNAL1, KRTAP26-1, OTOF, CAVIN3, BRAF, DISP1, WDR83OS, CEP68, IARS1, LLGL1, ARID3B, MEST, NLK, ID2, ANKIB1, SLC39A8, ACOT13, TAF1B, PHLDA1, ARMCX2, TBC1D19, VWA1, DNAJC7, EAPP, IL18R1, RNF4, IL21R, GRHL3, FNDC3A, PFKP, ALKBH1, IL4R, ARHGAP36, CALCRL, CYB561A3, FKBP11, IL37, METTL1, CLIP3, USP25, RUNDC1, C1orf21, CD8A, GABRB3, KCTD3, GTF2I, CXCR2, TP53BP1, SPTSSA, ZFTA, PPIB, THAP7, SOCS3, CMTM3, ZNF221, SIK1, FASTKD2, NEUROD1, ERBB3, GATAD2A, CAPG, NDUFA13, IER5, KLHL12, RAB12, GRB7, NEIL1, HSPA14, PLEKHB2, INPP4B, PRDM1, RUNX3, RAB24, CR1, SLC27A4, ARID5B, PPP2R5C, PGP, FGF13, RAB2B, PRKD2, SPATA6, FLACC1, MRPL36, TLR2, IRF5, TMX3, APOL6, RABEPK, HNRNPC, HTRA3, PTBP3, SLC1A5, TRAPPC12, FOXR1, AK7, SLC44A1, SLC30A4, STAT6, MNT, CEP63, MERTK, ENO4, CBX3, NEK4, SELENOO, CGRRF1, CDK11A, NDUFA10, ABT1, STOM, CLDN16, SAMHD1, CXCL3, GIGYF1, PCGF3, SRD5A3, FPGS, CCDC183, MX1, MFHAS1, YES1, KL, STAT5A, ITIH3, ITPRIPL2, VCP, TAFA3, SNW1, RRAS, GGH, MORN2, TNFSF13B, CYBC1, SRGN, CACNA1H, TMEM14A, CBL, PBRM1, CDKN2AIP, KIAA1328, HVCN1, SCGN, UTP15, PRPF18, NCF4, FUT8, RRBP1, MLEC, AP1S3, USP9Y, RFC2, SAR1B, COL14A1, IRF4, ANKRD44, NHSL2, KNL1, GALNT10, FBXO24, PRAF2, PALLD, APOBEC1, HLA-DOA, TMPRSS3, ASCC2, DXO, PTPN14, PLAUR, MAP3K5, METTL13, SH3BP5, REEP1, DERL1, MSRA, MATK, ANXA13, ACSL1, FAM168A, PTDSS2, ATP6V0A2, BMX, ATP6V1A, CAMLG, PI4K2A, IDNK, DUSP10, CAPN6, ASCL1, TMEM263, NR4A3, PSMB2, SNRPF, ADPRH, DHFR, GUF1, MYC, GBE1, DNAJC24, SMARCAL1, FUT4, CDYL2, EMP1, NOL8, TMEM63A, LRP10, ANXA2, MPRIP, CD302, SELENOP, NSA2, DDHD1, ACTG2, IPO5, SYNJ2BP, CRIP2, PPP2R5B, FAM107B, PARP8, COX16, ZNF622, UBR7, SEC61A1, IRF7, TMA7, GRK6, CRYZ, POLD1, FIGNL1, CCDC43, SFT2D2, KIFBP, HHEX, ROBO2, DUSP16, NRP1, SPRING1, RXFP3, LILRA6, TMEM255A, AXL, RBM25, EEF1A2, TNFAIP1, GNS, LRRC42, GPR183, CASP4, CYP2S1, CCDC12, IMPDH2, LSM2, RGCC, ARAP2, BPNT2, SSBP2, TRIM8, RBM23, TIRAP, B4GALNT4, MPL, DNA2, HBEGF, DCN, EXO1, ERLIN1, ALYREF, XPO6, SOD2, TUBA1A, SMARCC1, FHOD1, AMPD3, EMX1, UCK2, ASAH2, CERS3, OR1L1, WDR33, PARP1, CPLX2, NDUFA1, MACO1, MTHFR, SELENOW, C6orf120, DORIP1, LITAF, RAD51, NOTCH2, NIPAL3, CRADD, SQSTM1, FAM3B, NUDT5, BANF1, TOMM7, DLGAP5, CANT1, OTULINL, PEA15, PPIH, TRIM59, ZFHX3, OAS3, PLCL1, DHX32, PSAP, GNG7, PKIG, CD300LB, PEX11B, TCF20, ADGRG5, NDRG1, AREL1, AP1AR, NLRC4, PCBP3, GTF3C5, CES4A, KCNN4, DNAJA3, IER5L, IKBKG, PRSS54, ABI3, IFI16, CLDN19, CISH, TGFBR3, DPP3, TUBE1, KIF4A, LONRF3, RAB31, DMRTC1B, SRBD1, TPK1, RUFY1, DOP1A, AGA, ACTR5, SIAH1, LPCAT1, TUFT1, GNL3, LIFR, AFP, DRAM2, PERP, PTPN22, SLC3A1, ATXN7L3B, PLB1, WDR74, CIC, THOC3

Column: cir-22-0040_supplementary_tables_s1-s7_suppst1-7.xlsx-Supplementary_Table_S3-Unnamed_187
Caption: Click here for additional data file
Genes (454): FSTL3, RNF130, RGCC, WDR44, SCARB1, ADCY6, GZMK, FGF9, CDCP1, WLS, EML5, SCPEP1, ATP23, RRBP1, FIG4, TBC1D2B, SCGB2A1, SRRM1, LIMS1, TET3, TMEM163, ITGAX, MAP6, ASGR2, FPGT, TARDBP, TYMS, RANBP9, UBE2Q2, SH3BP2, SPRED2, IRX6, DALRD3, MAP2, ZNF212, KRT82, P2RX4, IFNGR1, WDFY1, CPSF2, UQCRFS1, RRS1, YIPF6, PCDHGB6, USP15, KAT6A, NFAM1, CHD6, FAM20B, MTRR, NOP58, DGKA, ZNF616, STMN4, AKR1A1, NAP1L2, PHETA1, FAM241A, TRIM73, ANXA7, CD1C, MCOLN2, ECHDC1, LIN28A, SLC35A5, CASP7, CC2D1A, PPP3R2, IFI30, OTOS, ZNF577, DLGAP5, CACNB4, NISCH, CRISP3, BRIP1, SKAP2, MCMBP, MTMR10, KARS1, FBLN2, MOB3A, APOBEC2, SMC2, FOXP1, ERO1A, CD83, DCUN1D1, IL36A, TNP1, PHC3, PLXND1, KCNN2, GPR87, POMGNT1, GP5, MYBBP1A, GPBAR1, CCDC85B, RHBDD3, RASSF3, WDR17, FXN, POLE3, CD180, HSP90AB1, ENTPD2, HOXA13, HOMER1, KIFC1, GUCA1B, PUS1, NKAIN1, OPN1LW, CISD3, IFT57, NAGA, MAP1LC3A, SLC37A1, ADPGK, CATSPER1, STING1, NGEF, NFIL3, CPN2, TSACC, H2AC14, OTUB1, RNF141, RAB8B, TMEM266, AARD, PES1, RELL1, PPIA, ASCL3, PLCD1, NR2C2, PAPOLA, ZSWIM8, TMEM107, CPNE4, PLXNC1, CELA1, EXOC2, BANF1, GLCE, RGS10, BLMH, HNRNPM, ZBTB20, TMEM50B, ANXA4, HACD1, NFATC4, GDPD5, IRAG1, CHORDC1, PGAP4, EGR1, TIGD4, VN1R2, CHST7, DNAJB9, WDR77, OAT, COMT, NUCB2, RAB14, KIZ, ZP2, PSD4, CDK2, USP36, FBXL20, GCFC2, TRIM47, GPR50, CALCRL, TECPR1, MTMR11, R3HDM4, SUSD3, VPS13B, PNPT1, NEURL4, NUCKS1, GSE1, NAPSA, CHPF, TEX264, PLCG2, MAF, EML6, CCHCR1, HYPK, WDFY2, RUFY1, PHYH, NDUFS3, CLEC2B, BRK1, NUSAP1, C6orf136, UQCC1, KIF13B, GABBR1, LMO2, ZNF703, TOP3B, ALKBH8, RNF216, ABTB3, SEC61B, VPS72, CCDC150, ABHD5, CYP2D6, TINCR, MFSD6L, TMPO, ARMCX1, NDUFS6, COG8, PER3, ARL13B, PPP1R8, DNMBP, PAG1, RBM44, CCL5, RASGRP1, TCTA, SRP54, CRLF3, NFKB1, TAMALIN, MMD, PHC1, DBT, MED10, ARL6, DPEP3, TMEM43, SSX2IP, SERPINB9, F2RL3, ICOS, NHERF4, AKR1D1, TMT1A, CHRNA4, TMEM201, CLEC10A, SELENOH, DNAJC15, SRI, TUBGCP3, CD72, PCLO, HMCES, RASGEF1B, MMP19, RPN1, PAK2, COL18A1, MTERF4, GPR3, GPR12, VILL, FAP, RFTN1, PIP4K2C, JUNB, UBE2T, GIMAP1, TRIB3, NUDT14, S100A13, EMC7, PDILT, PAXBP1, PSMD12, SARAF, TRIOBP, PCLAF, ENO3, RNF121, SLC16A3, PYHIN1, DYNLL2, SUOX, CFLAR, TRH, RSBN1, CD1B, SUPT5H, IFNG, CHTOP, HAUS8, MRPL40, GNPDA1, KIAA0319L, EPB41, PLPP5, TMTC4, SULF2, MTM1, PLSCR1, CMPK1, VPS39, BCCIP, LAMP1, NAA50, NSMCE1, APP, CAPN2, MYO1F, RUNDC1, KRT83, RRAS2, CNGA3, SLC25A15, MPEG1, SMARCD2, SALL2, HPCAL1, GARIN3, SMPD1, SBDS, ZYG11B, KLC3, D2HGDH, CARNS1, ERH, CYP27A1, STAT1, ACVR2A, FPR1, PTPRF, ADAM8, SLC9A9, HOOK2, RPL36A, PDK1, SGMS1, VNN2, TRIP13, SKI, RPS26, DAB1, ZSWIM2, RAB32, LUC7L3, WSB2, GEMIN5, NADK, NCAPH2, SELPLG, GATM, HMGB3, MYBL1, RFC3, PIGF, ASPHD2, IKBKE, EIF1AY, TSLIG3C, NPL, GPX3, KLHDC3, DOCK1, ADAMDEC1, ABHD3, APIP, HR, CRLF2, ZSWIM4, WDR1, NDUFA8, NOCT, MTMR7, GNL3, LCN12, TMEM42, RCC2, FRAT2, CD38, KDELR2, PLAGL2, ACP3, NDUFA3, RHOF, MDH1, TXNL4A, IL12RB2, CXCL2, P2RY1, KTI12, PDXP, DAP, LACTB, NAV2, OR12D2, GAS6, IFT80, SLC25A19, SDC4, CTSZ, AKR1B1, ZBTB48, ABHD10, NUMA1, ITGB7, PDS5B, CX3CR1, C1orf210, CD52, EGF, FRG1, UGCG, TCIRG1, C15orf40, PI4KA, HMGN2, GRK3, PPAN, ZBTB42, NTRK2, ACTG1, TNFAIP2, PMPCA, ST3GAL6, TESK1, TBX5, TCF12, IRF7, CYP51A1, CDK17, COQ10A, GOSR1, CDC123, BET1, FCRL3, UNG, HIPK1, RCSD1, RGP1, HSPA1A, ARFGEF1, TNRC18, SP110, ST3GAL5, S100A11

Column: cir-22-0040_supplementary_tables_s1-s7_suppst1-7.xlsx-Supplementary_Table_S3-Unnamed_188
Caption: Click here for additional data file
Genes (451): ATP6V1G1, STK39, BCKDK, CSAD, FAM174B, MEST, PREX1, POLR2G, FOXRED2, SLC41A1, LAMP2, HELLS, PHGDH, CKS2, SUPT4H1, TMEM64, ARFRP1, PCMT1, PPIC, METRNL, SNX24, KLRD1, NCR1, PHLDB1, CRY2, NCAPH, MYO10, WNT10A, BRIX1, RPRM, SAXO1, UBE2H, HSD17B7, MTTP, ELK3, IMPA2, SPC25, HERPUD1, UGP2, E2F8, PDK1, GUCY1B1, SLC4A7, CINP, DOCK8, APOBEC1, TXNDC5, ATP7B, CREB3L1, SKIC8, ACTR3B, ORC2, ANAPC13, ACSBG1, SHH, ARHGEF11, TOB1, ARID3B, LARP1, APLP2, SLC25A37, AGFG1, ILDR2, SPTA1, SNAP47, TXLNA, BRWD3, C1orf54, TMEM121, FANCD2, IPMK, RHOQ, UBXN2B, TOR3A, CHST4, PYCR1, ENTR1, TECTB, MPP1, SLC71A1, GORAB, TEF, DCLK2, HDHD3, SLF1, ARHGAP30, RABL3, DOCK7, KCTD9, CDC73, MARVELD1, FXYD1, POGZ, FITM2, RPS6KA2, STAMBP, HGSNAT, RTRAF, POLR1D, YPEL1, TACC2, CDC25B, ZNF281, PREPL, VDAC2, EIF3J, GALNT5, ATP6V0D1, CBX6, TAGLN2, HDAC2, TMEM144, NECTIN4, OTUD1, CHLSN, GNPAT, DNAH6, RRM2, ADD1, SLC31A2, FLG, ALDH1A2, ADD3, TIMP3, CEP152, DCAF8, TTI2, KIZ, PBX2, PGAM5, CLIC4, CTSW, STAT5A, MAP4K4, BPHL, SDHAF3, FSIP1, LRRFIP1, OIP5, RCHY1, AKR1C3, IFI30, MTMR6, TBC1D20, ADSS1, TOP3B, RHD, SPG21, CXorf38, SLC35F5, TRIM37, C6orf136, WDR45, PLA2G2A, ABHD14A, TNNT1, SDF2, SSX2IP, FBRSL1, USP31, PHYKPL, CCNB2, FGF11, SETDB1, ALOXE3, EDEM1, RECQL5, GOLGA4, DHRS4, ADCY7, PLEKHA4, XPNPEP2, NFE2L2, ELOF1, FRMD4B, NTRK2, TEAD1, CCDC157, TAF1A, GGH, CHD9, TOMM34, USP3, DBR1, OPRD1, RNF4, SOX4, DOK4, MYLK2, TMEM212, RANBP1, DMTF1, PIK3AP1, PALM2AKAP2, RPS6KA1, SDCBP, TGIF2, RGS3, CKAP2, DHFR, MYB, TRIM69, IKBKE, GNPDA1, SLC24A3, VAV2, PEPD, SPDL1, YJU2, IL4I1, SLC4A1, GMPPA, IDE, SRPK1, PLD3, NR1D2, ARL6IP4, PDRG1, ACADSB, NCAPH2, PRR11, NDUFA13, CXXC5, HR, YDJC, HLA-DRB1, N4BP3, S100A10, MACF1, FGFR4, TIFAB, CYBRD1, PAQR4, IL18BP, ZNF688, DDX11, GYG1, AHR, SHISA3, POU3F3, ZNF678, ELANE, CD2AP, LAD1, TBC1D12, DMAP1, TMEM109, TMEM163, TNFRSF13C, BSG, TNK2, MRPS17, WDR6, FADS1, ALB, LSM14B, TMEM9B, CLDND1, GSR, NUDT16, SEMA4A, KLRC1, CD6, TNFRSF9, GPC2, FHIT, ATP6V0E2, AHCYL1, UQCR11, SLC35B1, GKAP1, TBC1D13, SCTR, KLRG1, CDPF1, KBTBD2, GINS2, AUP1, CTLA4, AKR1A1, DUSP16, HPSE, PPP4R2, SLC44A4, BIVM, ARID3A, STAT5B, GC, TUBB2A, ECM1, DGKZ, SPEF2, PLCG1, NAA60, LARP4, POLB, DPH1, PDE6D, THBD, GPM6B, PCDHA12, STXBP3, KCNA2, RPL4, EMC6, NPNT, CDK2AP1, SPATA13, ETS1, MAGOH, ZMAT5, TSPAN32, HHAT, TRIP12, PKMYT1, EPHX1, GPD2, NUP210, TNIP1, PAK1IP1, ZNF141, NCAPG2, CXCL10, ECH1, SMC6, G2E3, RAMP3, ABRAXAS1, FCRL1, FBXW8, MYH9, ICAM3, RAB11A, ITPKA, ZFAND4, LACC1, SLC43A3, RAB36, CHEK1, GNE, AVEN, TBR1, TUBB, GABBR1, RAB34, COQ3, GLOD4, PSMB10, EIF4E, SLCO5A1, VPS13B, EBP, HNRNPM, ZNF200, ST6GALNAC5, CORO1A, EIF5A, ORC6, MTMR14, MCRIP1, CAMK2N2, TNFSF10, SOCS3, TMEM52B, GAD1, NEDD4L, MACROD1, TMEM167A, NUP50, TRIM16, TTC3, IQGAP2, FANCI, VPS37D, ZFR2, STK40, PTGR1, PURG, SATB2, S100A6, ARHGEF10L, SMAD3, DUSP3, FBXO45, YARS1, FCGR3B, MRPS26, CNR2, FXR2, WARS1, CHPF, GPR137B, RAB6A, S100A13, MZT2B, KIT, AKIRIN2, ZNF623, SUCO, OR10Q1, P2RY10, CLCN5, CKS1B, FCER2, MCM3, SLC17A1, FAS, SYNM, PTMS, PSTPIP2, ZNF383, CCDC144A, FAM53B, FAM90A1, PI4KA, SCN3B, NUMA1, EZH2, GSTA1, IP6K1, UNC5B, ADAP2, SAYSD1, ANKRD13B, INSIG2, SCP2, KLC4, PLXNA4, SCYL3, INSM1, NCOA3, UBE2C, GHSR, ZNF395, ARHGAP25, SSR2, RASSF2, TMEM154, NFATC1, DDRGK1, CENPB, VCL, SELENOH, ACAT1, CFAP20, AUH, PEBP1, ARMC10, DHRS7, FMR1NB, HECA
